Source: Rummagene, which extracts columns of genes from supplementary tables. Genes are given as human symbols even where the study used another organism, and not in the table's order.

Genes (116): ENSA, RBBP7, STOML2, COX7A2, SYT1, PSMB4, LRP1, PPP3CA, NOL11, TXNDC17, SSBP1, FN3KRP, LSM4, MCM3, MTX1, ACTG1, H6PD, DFFA, INTS3, REPS1, UBE2T, DDT, PRPF19, EXOSC4, MED1, ARHGEF2, ARHGAP17, PDIA6, PUF60, TBC1D13, MED20, CLTA, ERC1, CSTF2, RBM14, MPHOSPH8, TBL2, WASF2, SYNGAP1, FDPS, OVCA2, PDPR, WARS1, MRPS23, CLIC1, GET3, SRP68, NME1, ETFA, DOCK4, EEF1E1, MTOR, SBDS, MRPL58, DIS3L2, MRE11, PTGES3, HGS, MCM2, PRPSAP1, PSMA5, UBL5, ILF2, RPL36, TPM3, GPS1, DCTN1, EBNA1BP2, PYCR1, COG5, LSR, HMBS, TPP2, SNX17, NUP35, NDUFV1, XPO6, PPIL1, MLST8, HADH, PC, MANF, BRI3BP, NAXE, CAB39, MRPL4, ARHGDIA, HMGB1, GPRC5A, C1QBP, BAIAP2L1, BCAS2, COPS3, PRPF4, SPC24, EIF4A3, PLXNB2, MRPL12, PDXP, GBA1, MRPL11, P4HB, ZFP36L1, LSM2, ELAVL1, RPL22L1, SMU1, TOR3A, SRPK1, MXRA7, MRPS7, MRPS34, SYNCRIP, HIF1AN, EHBP1, TRIP13
Column: 13167_2020_Article_209.nxml--Gene_names
Caption: that 306 EIF4A3-binding mRNAs were significantly related to survival rate in OCs (Supplementary Table **2**)  The proteins corresponding to 116 EIF4A3-biding mRNAs and EIF4A3 were identified by SILAC-based quantitative proteomics in ovarian cancer cells treated with (H) and without (L) ivermectinPPP3CAUBL5UBE2TPCHADHCOX7A2DOCK4SNX17TPM3OVCA2NDUFV1MRPS23MRPS7APOA1BPGPS1MRPL11LSM2ACTG1LRP1INTS3MRPL4LSM4MCM3ETFANUP35HMGB1PRPSAP1ZFP36L1ENSAPUF60MXRA7ARHGDIAMCM2SPC24TXNDC17NME1ARHGEF2XPO6ERC1BCAS2MRPS34HGSDDTPYCR1RBBP7TPP2COG5CSTF2CAB39PRPF4PTGES3REPS1PSMA5FN3KRPRBM14C1QBPSYNCRIPMTORMANFSMU1TBC1D13BAIAP2L1CLIC1SBDSMTX1ICT1DFFAEIF4A3ILF2TBL2ASNA1EEF1E1ELAVL1PRPF19FDPSPSMB4SARSPPIL1NOL11DCTN1MRE11ADIS3L2RPL36STOML2SSBP1PDIA6TRIP13WARSEXOSC4SRP68HMBSSRPK1WASF2P4HBARHGAP17CLTAH6PDPDPRBRI3BPEBNA1BP2PLXNB2RPL22L1COPS3GBAEHBP1GPRC5ALSRHIF1ANMED20MLST8MRPL12PDXPSYNGAP1SYT1TOR3AMED1MPHOSPH8

Paper: PMC7272521
